Paper: PMC11843891
Gene lists read by software from the paper's tables and supplementary files (Rummagene). Names were converted to human gene symbols, whatever the organism studied; row order is not kept.

Column: antibodies-14-00015.nxml-Table_1-Group
Genes (6): CLIC1, BAG6, C6orf47, PRB3, MSH5, GPANK1
